Gene lists read by software from the paper's tables and supplementary files (Rummagene). Names were converted to human gene symbols, whatever the organism studied; row order is not kept.

Genes (91): P2RX5, CSTA, INAVA, COL26A1, PTGIR, EDIL3, PPARGC1A, GSDME, RAB37, CCPG1, MNDA, EPHX4, H1-0, TUBB2B, BMERB1, TRIB3, SCT, MMP9, RPH3AL, IL15RA, CD70, HOXC8, VSIR, INHBE, IER3, CEBPA, MYH6, SMOX, MEIS3, HOXC4, SLC7A3, NTRK2, IGFBP3, MILR1, PHLDA3, BNC2, GDF15, MEIS2, AGT, CARD9, KBTBD11, FST, GRAPL, FAM107B, RAB20, ASB2, CASP1, SIGLEC10, RELN, DPEP3, SFRP2, DSC3, IRF1, CYP26B1, WARS1, F2RL3, ARHGEF10L, CCL3L3, MDK, ZNF239, BACH2, CD38, TSC22D3, CCDC152, GRIA4, GNG4, PCSK1N, DACT3, CRISPLD2, ITGA1, G0S2, CYP4V2, ALOX5AP, EPB41L3, DDC, IL4I1, C16orf54, RIPK3, UPP1, HAND1, EMCN, MAB21L2, CD6, TSPAN10, ROBO4, NEURL2, LY75, MYF6, ABCB1, ROR2, DACH1
Column: 41587_2024_2360_MOESM8_ESM.xlsx-SUP_FIG_3A_930_UP-Unnamed_18

Genes (474): SLC16A11, FPR1, TREM2, NUAK1, PKD2L1, AOAH, FAM133A, RGS4, ALX1, CIMAP1B, SMOC2, LTB4R, CRB2, FPR2, SYNPO2, CD300LF, CACNG8, CTXN2, THRA, SOX7, FAXDC2, FAM20C, GPR27, SLC8A1, CXCR4, KCNK15, MYCL, HOXA1, ARHGEF16, CES1, TBXAS1, FMOD, CHI3L1, FIBIN, BATF3, ADCY4, NPAS3, RAB3D, CLMP, HEY1, SEMA4C, CD101, PFN2, SLC2A5, ID2, TMEM176A, CASZ1, DUSP4, BMPER, CCDC74A, CLCN1, GLT8D2, PTGER2, ITGB2, DPEP2, ZG16B, CMTM2, DTX4, TAGLN, SLC22A15, PARP10, HAL, SATB2, SERPINB8, SDCBP2, FLRT2, C1QB, DPF3, LURAP1L, PROK2, CFAP144, TCEAL7, FOXP2, PIERCE2, GASK1B, MACROH2A2, CDH23, PLPPR4, CLEC14A, GRIA2, TDRD10, AFF3, NCR2, CCT6B, SIGLEC5, TRABD2A, DNAH5, C1orf162, ZNF311, VAMP5, PCDHB15, CPAMD8, CITED1, PLXDC2, LIN7A, UBXN10, P2RX7, ACTA2, MS4A6A, CXCL10, KLHDC7B, RNASE2, KLF12, LAIR1, RFX8, FBLL1, PILRA, CIDEB, MB21D2, VSIG10L, GBP2, CLC, ANKRD31, CUEDC1, UNC5D, BPI, KCNJ8, CA2, KCNC3, CLIP4, TMIE, DACT1, DHDH, LMNTD2, NRP2, GBP3, TRIM2, CEBPE, TLE2, KCNK12, TNFRSF19, MGARP, TFEB, HEYL, CCL4, TNFSF9, MASP1, ZNF763, ADGRD1, VLDLR, CFAP44, C19orf18, PLAAT4, ASTN1, NFAM1, GFPT2, ADGRL3, SIGLEC12, SV2A, TBX3, SEMA3A, CADPS, KCTD16, SLIT2, FGF11, ADRB3, KCNJ3, VPREB1, TLR5, SMAD7, EVA1A, SH3RF3, GPR18, ADD2, PPP1R9A, GPR160, CD180, ADGRB3, RHOU, CCL4L2, CHST15, TMEM86A, CCL2, PJVK, AHNAK, CHMP4C, ZNF503, OLR1, ELOVL3, HMGCLL1, FNDC5, SOBP, CNTNAP4, COPZ2, PDZRN4, GPR88, KANK3, SST, THNSL2, AR, CXCL1, CFAP300, RETREG1, ATL1, ASB1, SRGN, BCL2A1, ITGAX, PANX2, SLPI, PALLD, CCR3, TRMT9B, ARHGAP24, LOXL4, TMEM176B, ATXN1, CDC42EP1, NAV3, ZBTB20, PRICKLE2, GPR157, SGCE, MYBPH, APOL3, DCX, CHRNB4, KCNE5, TNNT2, SCN11A, SYT2, KCNE1, SQOR, RCOR2, ZMYND12, GPR132, GATA5, RNF150, MAFB, TACC2, KCNK17, SLC8A3, SLC16A14, SULT1C2, RORA, APOBEC3H, CLMN, UPK3A, ZSWIM5, ESRRG, ACP5, TLR4, FOXO6, PLIN5, PBX1, ID1, COL8A2, LRP1, PTPRD, DCHS1, CARD16, PLA2G2C, SIGIRR, HP, ANXA1, SOX5, MYO3A, SLIT3, HAS1, THBS1, ST3GAL6, NECTIN3, DAB1, FAM167B, PRKD1, COL27A1, SIGLEC7, DOK7, NLRP12, ISL2, CFAP74, KCNN2, CYB5R2, SMC1B, NLGN4X, MAGEL2, PLCB2, POSTN, NCF1, MAN1C1, ANKRD22, CACNA2D3, VANGL2, MYH14, ADCYAP1, TWIST1, GLI3, PLXNA2, DKKL1, PCDHGA6, SNAP91, ANXA2R, ALPK2, LGALS12, SKIL, SCIMP, ABO, ALOX12, FCN1, PLEKHO1, FGF9, COLGALT2, DDIT3, GDAP1L1, SLC30A4, CXCR2, TGM2, BMP5, AMHR2, SPSB1, GAS2, PADI2, AFF2, NAALAD2, ANKRD35, CXXC4, SLC16A6, HIPK2, SPOCK1, MPPED2, HUNK, EIF4E3, SIAH3, MN1, FOXL1, CCL3, ACKR1, SYT10, KCNMA1, CFAP161, CTNNA3, FHL1, CACNA1G, VIT, RGS16, ODAD2, MFAP4, ZNF385C, ADAMTS18, NPTXR, PCGF2, UGT3A2, FRY, TSPAN11, DUSP15, MYOF, C10orf105, AP1S2, ARHGAP4, CD1D, COL6A6, GRIA1, CDO1, SIGLEC14, IFITM10, CETP, PPARG, H6PD, DHRS9, PRKAA2, FZD7, NTRK1, CCR5, CCR1, MALRD1, PGM5, PTGES, WLS, ECE1, C14orf39, RHEX, PLXNA1, SOSTDC1, SEC14L6, FXYD6, REC8, PLPP3, FLRT1, SH3RF2, BASP1, ATF5, GATA6, RNASE3, SMTNL2, GLIS3, IGLON5, ITGA3, TENM4, GADD45G, PGLYRP2, TSPAN18, RBKS, SDSL, SDK2, SAMHD1, LILRB2, SLC7A10, LCAT, MYBPHL, SGCG, ICAM1, PSMB9, SLC5A7, SPATA22, LONRF3, FCMR, AMOTL2, SOX9, MYH15, CEACAM4, LCA5L, ITGAM, PAPPA, PLEKHH3, SAMD11, CCDC148, PHF21B, CCR2, LRRK2, HOXC6, FGR, APBB1, CCDC144A, FCGR1A, S1PR5, RUBCNL, SLC15A3, TREM1, GLIS2, ALX3, RAB44, AZU1, ADAP2, BNC1, SHISAL2A, SNTB1, CXCL6, SCN2B, DLG3, ADRA2C, HOXC5, PELI2, COXFA4L2, DMGDH, TNFSF13B, MS4A3, CEBPB, DRD2, H2BC26, NOTUM, SLC22A31, NLRC4, SIRPB2, ASCL2, DPYD, JAKMIP2, ZBTB7C, CRACDL, ZNF532, PRAM1, BCHE, TMEM47, PRTN3, FMNL3, MOCOS, ENO3, LRRC32, EBF1, C1QTNF7, CSF1, CUBN, ODAD4, TNFAIP6, APOL6
Column: 41587_2024_2360_MOESM8_ESM.xlsx-SUP_FIG_3A_930_UP-Unnamed_20

Genes (85): PRRT2, ADGRE5, MAF, CH25H, UNC93B1, IFIT3, OAS3, CNTN3, SLC4A4, TOX2, DDX60, PARP9, USP18, RGS6, PCSK6, HPSE, IFIT5, FAM184A, MN1, ONECUT1, ADCYAP1R1, SERINC2, MGLL, KCNMB1, STAT1, TMOD2, TIMP3, STEAP1B, CORO6, EOLA1, LY6E, NLRC5, ZNF331, GGT5, VAV2, PRDM8, IFIT2, CX3CR1, NOSTRIN, FABP4, LAMA4, HOXC10, RGMB, XIRP2, MTCL1, CAV1, RASGRP4, CCND1, IRF7, ALDH1A2, NR4A3, TNFSF10, HPGD, IFI44, HES1, HERC5, CD300LG, TFPI2, RCAN1, TRIM16, TRIM22, TM4SF18, FMN2, PPP1R3D, IGF2, CORO2B, HERC6, SERHL2, SOX11, FAS, NRL, ADAMTS1, DTX3L, FABP5, GBP5, MAP3K6, GAP43, LGR4, DDX60L, FGF12, APLNR, RIGI, FAM167B, CCSAP, SAMHD1
Column: 41587_2024_2360_MOESM8_ESM.xlsx-SUP_FIG_3e_RETA_666_DOWN-Unnamed_9

Genes (58): KCTD8, ZNF385D, NPTX2, GRM2, NR4A2, MEOX2, HTR7, SP5, HOXD10, EPSTI1, MX1, KLF4, ISG15, PYDC1, PDE10A, HOXD8, FOXF1, STEAP2, DLL1, NPY1R, SYT4, HOXD9, HOXC9, IFIT1, KLF2, SYNM, ENPP2, PROX1, FBXO6, FGF13, JAM2, FOXC1, IFITM1, MS4A4A, NPY5R, TMEM235, NR4A1, THBD, ARHGEF26, ARX, TCIM, HSD17B2, LRFN2, PTCHD1, HSPB8, EGR1, DIO3, FUT9, LPL, APOLD1, ROBO2, GAS2L3, INHBB, TMTC1, SLC18A1, IFI6, SLC44A4, HOXD13
Column: 41587_2024_2360_MOESM8_ESM.xlsx-SUP_FIG_3e_RETA_666_DOWN-Unnamed_11

Genes (182): GRP, SLC52A3, EGFL6, CHST9, TGFA, ZNF736, RORB, KRT2, CALHM3, RSPH4A, FCGR2A, PTPRT, MAP1A, FCER1A, RASL11A, FGF17, TAS2R43, AMPH, HBEGF, PTGER2, PI16, SORBS2, PLXNA4, IGFBP7, IRF6, PRR16, CPT1A, MYOZ2, TBC1D26, INSYN2B, PTGER3, CTNNA2, INMT, ERBB3, LIF, DCDC2, TULP2, COL4A4, TRIM14, CRISP3, SEC14L5, HGF, AHSP, EVX1, EGR3, TRIM72, TEX46, CLDN19, KLHL4, C3orf49, TMEM215, LEFTY2, RASGRF2, PIWIL2, ARHGAP8, AKR1C1, SEPTIN5, MOXD1, SLC16A12, FGF10, GALR1, TCF23, TBX20, XKR4, NKX2-5, AREG, LCN12, C20orf203, ABCA8, STOML3, TRH, ENTREP1, SLC47A2, PHYHIPL, PTGER4, ARHGEF18, RP1, TMEM63C, SLC16A2, SAXO4, MCTP2, RTN4RL1, PLPP2, PALM3, HOXD1, GPRC5A, DUSP8, HAGHL, PID1, HS6ST3, KCNH7, PLEKHG6, STEAP1, ACTA1, PCDH10, OR52N1, KIAA0408, CAMKV, SH3TC2, IRF4, FOS, VWC2, LGALS9, FOSB, PGPEP1L, ADORA1, CCL27, LINGO3, SOX17, SLC12A8, JAKMIP1, ASB16, LRRC10B, HLA-DQA1, SLFN12L, LY6G6F, EDNRB, SGMS2, CCNA1, OR52N5, S1PR3, H2BC12L, SLC15A2, SLCO4A1, KCNJ2, DPP4, EBF3, PRLR, HOXD4, STMN4, C1QL1, APOD, CX3CL1, CDH20, MYO3B, SYNPR, PCDHGB5, HBQ1, CCKBR, CPA3, CCL13, NANOG, EGR2, CYTIP, PLAC8, LRRC73, ADAMTS5, ADRA2A, LRATD1, NECAB2, EPPK1, POU5F1B, ALDH8A1, GABRA2, COL21A1, QRFP, TENT5A, CXCL11, GOLGA8N, NKAIN3, KCNG2, SYNDIG1, LAMA2, MT1X, TTC24, TRIM50, ALOX5, SCGN, IL33, SLC1A1, F10, PYY, HBA2, CXorf65, CCDC85A, BRINP1, SLC5A12, CMKLR1, HPR, RAG2, DUSP2, AGTR2
Column: 41587_2024_2360_MOESM8_ESM.xlsx-SUP_FIG_3e_RETA_666_DOWN-Unnamed_13

Genes (23): OAS1, FCN3, ST6GALNAC1, NPY, CXCL14, HOXA11, L1TD1, CRYAB, PAMR1, IFI44L, BHMT, PLA2G2A, HOXD11, LYVE1, ARC, FCGR2B, HOXA13, SLC32A1, HELZ2, CDH18, CRHBP, RAMP1, OAS2
Column: 41587_2024_2360_MOESM8_ESM.xlsx-SUP_FIG_3e_RETA_666_DOWN-Unnamed_16

Genes (35): PFN3, SCN9A, KCNJ12, KLF8, SPINK2, PALMD, GABRA1, LTB, LIMS2, GPR68, VNN1, TNFRSF11A, VNN2, HSPA2, ZFP42, FGFR4, S100A1, PHLDA2, IL12RB2, TMEM150B, CD69, RPH3A, CCR6, CD3D, PIK3R6, CXCR3, PARM1, PTGDS, TMEM52, STAB2, STC1, BSPRY, CFAP210, S100A4, JCHAIN
Column: 41587_2024_2360_MOESM8_ESM.xlsx-SUP_FIG_3e_RETA_666_DOWN-Unnamed_17

Genes (133): KCP, BTLA, H1-1, RGL1, FBLN5, CLEC10A, LDHD, OLFML2A, OSTN, ARL4C, ADGRG1, RYR1, HBG2, GALNT8, GLI2, ENAM, SMPD3, SLC35F3, P2RY14, NACAD, HOXA6, ZNF683, PRF1, CLEC4A, LANCL3, SP7, TAFA5, CD3G, HOOK1, ZDHHC23, PPM1J, IPCEF1, SIT1, IGLL1, SALL2, B4GALNT3, MT1G, CD1E, ALDH1A1, GYPE, FHDC1, FFAR2, TMEM236, VWDE, CORIN, HEMGN, SKAP1, LRRC18, NDST4, CSRP2, PDE4A, DEGS2, MYO7B, CD200R1, BCAS1, SLAMF1, TNNT1, F2RL1, ACTL8, DBNDD1, CRYBA4, EMP1, NDST3, SLC16A10, DNMT3B, INSIG1, DRC7, CMPK2, TNFRSF14, PDGFRB, PPP1R3G, CLDN6, NCR3, VIPR1, SLCO4C1, BOK, S100B, SEMA3D, MPZL2, SPOCK2, IL1R1, COX7A1, CD164L2, STYK1, GYPB, IL18RAP, FAM209B, TNFSF15, CHD5, PROC, HMGCS1, COL2A1, CD3E, AIF1L, KALRN, RHAG, ST18, SLAMF6, P2RY6, CTSW, LOX, LPAR5, AQP3, HUS1B, CDA, MAG, MZB1, GDA, RAB6B, ITM2A, MYLK2, IL21R, CD1A, DPEP1, CEMIP2, GAPDHS, TOX, MPZL3, ADAMTS19, SLC2A4, PRDX1, TC2N, GPR3, RTN4R, NTN1, GPR171, STMN2, PRSS2, ASPHD1, TNFSF8, LGALS2, ANXA9, JAG1
Column: 41587_2024_2360_MOESM8_ESM.xlsx-SUP_FIG_3e_RETA_666_DOWN-Unnamed_19

Genes (997): RPL10A, STAR, AGR2, RNF144A, RPL27, C1QTNF6, RPS3, IFITM3, THSD1, BHMT, IFIT5, TSPAN14, YARS1, HLA-DMB, RHOC, LCA5, RASGRP4, MARCKS, MACROH2A2, MAST4, PTCHD1, VWA5A, SKA2, DEFA4, HOXD10, SRSF1, LYRM1, PYCR1, G3BP2, TMC7, ITGB3BP, ROBO2, RPLP0, EEIG1, CENPM, MYC, RPL9, TNFSF12, TMEM235, PEAK1, RPS12, SSH2, GABRB2, CAPNS1, SCG5, GPC3, CNTN3, NKX2-3, YY1AP1, RPS15A, CRABP2, DLC1, RASA3, C1RL, PRSS35, CTSZ, PARD3, CFH, CEBPG, SOX18, IFIT2, SGCE, MN1, TEAD2, NAV1, LGR4, LYSMD2, DLL4, LASP1, TOE1, RPL39, CENPV, NPY5R, RASGRP3, PLA2G3, DACH1, TACC1, MMP15, ST6GALNAC1, CD6, ITGA8, RPS14, SNX3, RPS10, RHBDF2, S100A11, PYDC1, FAM184A, KRT8, NHSL2, TGM2, ENOX1, NOSTRIN, ARHGEF26, H4C3, HSD11B2, RPL41, FGF12, VCAM1, LCN1, SLC39A14, SLC16A12, EXOC3L2, PARP14, ZNF431, MFGE8, RPL6, DDHD1, MAML3, KRT19, PDE10A, TNFRSF19, LFNG, XIRP2, LARS1, FAM3C, RPL22, APOC1, ARIH2, SLTM, EEF1B2, HMCN1, SYTL4, HINT3, CLNS1A, HTR7, PDE4D, HOPX, EMID1, HSD17B2, ARHGAP4, NPDC1, VAMP4, MAP1B, IGLON5, LZTFL1, GNB4, TMEM35A, FRAS1, DDX24, PPP1R14A, SCD, DCBLD1, VSIR, CACNG4, OAS2, GSE1, JDP2, MYO10, AFMID, SLC35F2, TMEM98, FSCN1, SLC44A4, TEX10, TIMM44, HOXD11, CCNB1IP1, PSPH, RNF114, APOLD1, XKR4, MEOX2, KLF2, EIF3M, SAT1, BCAT1, MYLK, SYT4, NPY1R, RAPGEF2, KCNT2, PPDPF, HNRNPA1, CMIP, MYL12A, METTL27, EPHX4, CRY2, ZNF347, AHNAK, SLC38A1, TMEM39B, RPL35A, SLC25A3, MTRFR, PSAT1, SLC44A1, ADI1, DIO3, FUT9, INHBB, SP5, ATP1A1, SLC25A28, TANK, VASH1, RBPMS2, TAX1BP1, RPL21, VPS26B, CYB5A, NEDD4L, ROR1, LRATD1, BTF3L4, CXCL8, UFL1, SH3BGRL2, IRF7, ADA, SESN2, SPTBN5, SCAMP5, GNAI1, SULF2, CDH18, OAF, RAMP1, ST6GAL1, LY6E, SLC48A1, MTUS1, SIPA1, RPL7, TDO2, POLR2A, XPOT, WASHC4, PLEKHM1, LONP1, EDN3, LAMB2, LRRC41, COL12A1, S100A9, NUAK1, SHISA5, SLC20A1, PRDM16, NHERF1, NR4A1, SNORC, NIT2, ATP6V0A2, HBD, KIF1A, FABP5, HMGB2, DUSP3, ABHD17A, MGST1, MAPKAPK2, LMO4, ATF4, MYL12B, JTB, NIBAN1, RPS9, STEAP1B, ARHGEF12, TRHDE, LDLRAD2, MZT2A, RPL32, RCAN2, IRF2, IDH2, TSSC4, RPL30, CLIC4, P2RY1, SCN9A, HELZ2, CLC, KCNG1, SH3BGRL3, ANK2, TIA1, CD151, SHISA2, ADD3, RAB3IL1, PLXDC2, FCN3, MYRF, CRACR2B, TFPI2, TENM3, SOX4, KIAA1586, ITPKB, YWHAH, FADS1, PTN, RIN1, TMEM65, VPS37B, SLC1A5, PXK, ATP2A3, PLAAT3, EXOC8, VAMP8, TSPAN15, HERC6, HDAC4, IRX3, ATL3, DCHS1, FBXL19, ITGAE, MIDEAS, MAF, MSX2, IFIT1, GNG11, EPSTI1, RPS3A, CRYBG3, ZNF331, PTPRN2, OXCT1, TRIM25, HMOX1, TMSB4X, RBM8A, KLF6, CORO2B, FAS, TUT7, PWWP2B, MYBBP1A, FTL, C12orf57, RPL22L1, LYVE1, OTUD1, MTHFD1L, DHRS3, MAGEH1, BMX, UTRN, FMN2, NPR3, MSX1, NSG1, NPM1, DHTKD1, KAT6B, ETV4, MCAM, CAMK2D, APOL2, CLDN5, CORO7, SLC44A2, HES1, DHCR7, FOXC1, CMSS1, CEBPB, NR2F1, LUZP1, TMEM134, IPO7, EZR, NCOA7, PAMR1, CREG1, KCNMB1, CDKN1B, ANKRD9, PEG10, HOXA11, YPEL2, NPY, ETV6, CTTN, GYG1, B3GALNT1, FAIM, L1TD1, ACTR2, BCAP29, PXN, ANXA4, RARB, RPL14, C8orf33, RNF24, EGR1, PINK1, MLLT11, SESN3, PKP4, FLT4, SLC18A1, PTRH1, PLAT, HNRNPM, TRIM16, LAMA4, STAT1, CACNA1C, TBC1D25, SLC6A9, AKAP6, CHRM2, CDC45, TMEM100, GLIS3, SERPINA5, KANK2, RSPO1, RUNX1T1, STAT3, AOPEP, ASTN1, PKN1, APEX1, MAGI1, ST6GALNAC3, LRP6, GPR4, STEAP1, SMIM10, RPS23, SRD5A3, LRFN2, MAP4K5, PRDM8, COL23A1, RASL10B, LMOD1, RBMX, RRP1B, RPS19, TLE6, BEND4, SP100, CTSC, OSBPL10, UNC93B1, PLK2, STC2, ETS1, SHISA3, RPS27A, GPT2, AJUBA, BMP2K, HMGB1, ARX, GALK1, BAIAP2, EIF2AK2, TLN1, PGD, FOXF1, HOOK3, UBE2L6, RIGI, CYB5D1, CSRP1, TSPAN10, CLGN, C20orf96, SLC4A4, EEF1A1, ECI1, STOX2, MRC1, PLA2G2A, ATG16L1, SLFN5, SPARC, CKS1B, ADM2, SLC7A11, PPP1R3D, C20orf204, CYP4V2, CDC42EP3, TM4SF18, CHAC1, LPL, TAF11, RPL36A, TNRC6B, TULP1, SRPX, ADA2, GPX8, RGCC, LSR, GLRX2, FDPS, AMOTL2, FGD5, RPS6, SYNM, GNPTAB, PDCD4, MICAL2, EXTL3, FGF2, TOX2, SHFL, RPL26, MYLIP, CD300LG, NLRC5, MMP11, KCNN3, ENPP2, UCHL1, PRSS2, MORC2, SMS, IARS1, RDH12, FLI1, CNN3, OAS3, RPL8, NINL, ATP13A2, ZFP36L1, TCIM, ADARB1, TNFSF10, ADAMTS1, EMP3, SREBF1, IFI16, HCFC1R1, SLC16A2, RBP1, SLC24A3, GLRX, PRKAR2B, NECTIN3, SNRK, ADCYAP1R1, FXYD6, CDC42EP2, CDKL1, IQSEC1, PYCARD, TBC1D2B, PHF11, RSL24D1, NAP1L1, SLC7A5, CAV1, PRRT2, EPHB2, LRIG1, TKT, CNR1, DDX60L, MFNG, GRN, MYO7B, RHOG, RIC3, MX1, DTNBP1, HOXC10, MORF4L1, APLNR, DEAF1, WSCD1, LYZ, TM7SF2, SERPINB1, RPP25, RNF213, NABP1, RPL3, EIF4EBP1, STK10, TM2D2, STAT2, RPL23A, CD59, TSPAN11, NCKAP5, IGF2, PRCD, USP40, BAG2, RPL37, SERINC2, DEPP1, CHSY1, TATDN1, RPL35, RPL19, EOLA1, EFNA1, DTX3L, MEST, SOS1, C12orf75, RPL24, TRIM22, TMEM88, TSHZ1, FAM167B, ISYNA1, TCF7L2, ROBO4, PRXL2A, OAS1, FCER1G, CRHBP, KITLG, ST8SIA2, PCSK6, HPSE, ASS1, PROX1, AGPAT1, LGMN, UBA5, SIGIRR, PLAC8, ANKRD33B, ULBP1, RGS6, COLEC12, ITGA1, ACKR3, RPS8, MAP3K6, SCGB1A1, TARS1, HECW2, PDK4, HOXB4, GPR85, CCDC85C, C8orf88, EBF1, ANTXR2, PCDH1, SIPA1L2, NR5A2, FBP1, KIAA1217, RHOBTB3, ADAR, MYO15B, RHOJ, HPGD, CCDC3, EMCN, FSD1, WNT4, CARS1, MRPL45, GRIN2A, RALGAPA2, CALCRL, PLEKHO2, BAG5, TZMP1, RPS13, MTHFD2, FOXC2, SLCO3A1, C14orf119, RPL5, GPX7, RCAN1, ORMDL2, OGFR, RGS16, TSFM, PDE3B, EPRS1, GGT5, JCAD, SCRG1, SRSF3, CD55, GRM2, FADS2, NPNT, HSPB8, DDX60, STX4, MFAP2, NDUFC2, CPEB2, CX3CR1, MEIS2, ACSL3, SERPINB9, BLZF1, CCNT1, NPTX2, RPS15, PRTFDC1, C1orf35, RPLP2, HSPA2, HID1, GUK1, RAB5A, ANXA3, MMAB, MRPL16, TUBB2B, MIDN, FKBP7, HACE1, FAM110A, TINAGL1, FNIP2, ROBO1, REC8, TM6SF1, LYN, LRRC32, CORO6, CRYAB, SLC25A29, PALLD, SLC17A5, ARMCX3, COL25A1, PLSCR1, CH25H, GATA6, CYP2S1, GAS2L3, CYP1A1, RIMS1, KLF4, DDR2, CD109, FEZ1, CYB5R3, SSBP1, ITM2C, ARHGAP23, GPX4, OCIAD2, H2AZ1, RPS5, SOX11, HOXA13, EDN1, RPL34, BATF2, CLSTN3, GABPB1, DKK1, MRPL39, MYORG, IL1A, CACHD1, SV2B, HOXD9, ACER3, HOXD13, ST3GAL6, MDK, S100P, TGFB2, CADM1, IFI6, SAMHD1, IFITM1, PSMC3IP, DLL1, JAM2, ADGRE5, ARHGAP29, RBP5, CPXM2, CNP, MSC, MEDAG, PROS1, TP53I11, FMNL2, MTCL1, MRC2, TNC, S100A6, SNX2, SMOX, ALDH1L2, RRP12, STX3, FBXO6, KCTD8, ATOX1, CCSAP, STEAP2, FCGRT, ARC, LTBP4, FBL, STAMBPL1, EXOC5, HOXC9, IFI27L1, DKK3, ASNS, RPS21, GNA11, BTG2, FBXO32, RACK1, DMKN, ST3GAL5, TNNI1, RPLP1, NAA38, ISG15, TSC22D3, RPS18, KRT18, HERC5, LIMS1, BCL11A, DPY19L2, DUSP6, HSPG2, SRP9, TMOD2, ZDHHC14, HOXD8, HOXB9, COL15A1, TGFBI, ABTB2, SPTBN1, CPQ, EIF2S2, ATP8A1, PDE6G, NEDD9, ANP32B, CREG2, ABL2, IFIT3, NR4A2, TUBB2A, CREM, FAM107B, PLCB4, ZNF385D, SERHL2, ICAM2, AMOTL1, PPP1R16B, VAV2, PWWP2A, PARP9, CD46, TMTC1, USP51, MT-ND3, RIMS3, GAS2L1, PKIB, DSC2, CELF2, FAT4, LIX1, DSE, S100A8, GAP43, LDHB, ZYG11B, NET1, GCNT2, FBN2, RAB33A, IFIH1, TIMP3, DNAJC12, HIPK2, CSNK2B, ALDH1A2, RARG, FABP4, POLDIP2, CD276, TPRKB, DENND5B, CDK17, DENND6B, HIC1, FCGR2B, NRL, ELOA, SNX8, HAPLN3, TUSC3, TAF13, CLCN5, THBD, MPL, EEF1D, ZFAND3, HSD3B7, FGF11, RPS25, SHMT2, SRGAP1, ZFHX4, PHGDH, GRIK2, GJA5, ONECUT1, IFI44, ANKRD42, MGLL, AHDC1, MGAT5, RAB30, ALDH2, SPIN4, SOCS2, DEK, RPS6KA2, PCLAF, HS6ST1, SAMD1, FBXW2, UBAP1L, ADM5, OAZ1, IGSF9, NCKIPSD, TES, ISM1, S100A4, KHK, GIT1, KIF5B, OPLAH, KCNMB4, SFXN3, GYPC, JARID2, LHFPL2, MCM7, VEGFA, NUDT5, USP18, MET, SLC32A1, NR4A3, PCK2, MMRN1, GBP5, CSRP2, H2AJ, RNF150, RPL37A, AARS1, TAF15, CCND1, DCAF5, CARD10, ODC1, FGF13, SLC7A1, LAMB1, CDC50A, PLPPR3, PXDC1, CXCL14, CAV2, TEK, IFI44L, SLIT2, GSN, RPS24, IGFBP6, FERMT3, SEMA6A, RGMB, GAS7, ELOVL6, MS4A4A, EDNRA, ATP8A2, MXRA7
Column: 41587_2024_2360_MOESM9_ESM.xlsx-ART_1054_DEG_p_0_05-GENE

Genes (173): CLSTN3, TMEM88, STAR, COL23A1, TLE6, LIX1, SHISA2, CHRM2, LSR, APOC1, ATP8A2, TNC, SLCO3A1, PEG10, LMOD1, COL12A1, CREG2, TULP1, CXCL8, GAS7, TNNI1, SHMT2, TM6SF1, OCIAD2, CACNA1C, SMIM10, NCOA7, EPHB2, IGSF9, NET1, LDLRAD2, PLAT, OPLAH, RIC3, ZFHX4, RARG, DHRS3, METTL27, HIC1, LCN1, SLC24A3, SLC6A9, ABTB2, ANK2, KIF1A, TMEM35A, PSAT1, SLC1A5, IGFBP6, CCDC3, DMKN, RDH12, KRT19, EIF4EBP1, SCG5, STC2, CARS1, DKK1, PSPH, CD55, ATP2A3, S100A8, STAMBPL1, LHFPL2, FLT4, NSG1, EXOC3L2, S100A9, DKK3, SLC7A11, SLC7A1, ANKRD33B, TDO2, SLC7A5, VEGFA, HAPLN3, RAB33A, ASS1, PDE3B, JDP2, PTN, ALDH1L2, MTHFD2, GPC3, RARB, SERPINA5, KCNN3, ST6GALNAC3, SPTBN5, BEND4, EDNRA, MSX2, SESN2, ITGA8, RGCC, DDR2, NPR3, SCRG1, PRSS2, DNAJC12, NIBAN1, NKX2-3, TGFB2, PYCR1, CRABP2, CLGN, DEFA4, ISM1, FBP1, BATF2, TGFBI, PHGDH, BCAT1, CHAC1, RBP5, EDN3, IL1A, GPT2, ULBP1, TENM3, RIMS1, HBD, FRAS1, SCGB1A1, PRSS35, SULF2, GRIN2A, ROR1, PLAC8, RSPO1, CACNG4, FBXO32, PCK2, CADM1, PRCD, NR2F1, RIMS3, SHISA3, OTUD1, CNR1, SV2B, ADM2, PLA2G3, FBN2, AJUBA, MYRF, EDN1, NPNT, VCAM1, MEDAG, CDC45, DENND6B, FOXC2, ASNS, RBP1, TINAGL1, STOX2, SRPX, HSPG2, WNT4, TRHDE, MYO7B, ETV4, ENOX1, MSC, S100P, IRX3, NCKAP5, KCNG1, KCNT2, NHERF1, ST8SIA2, PLPPR3
Column: 41587_2024_2360_MOESM9_ESM.xlsx-ART_191_UP_2fold-GENE

Genes (170): ZNF385D, LY6E, ALDH1A2, UNC93B1, DIO3, SLC18A1, VAV2, RGS6, OAS2, HSD17B2, L1TD1, SLC44A4, FABP5, IGF2, ADGRE5, USP18, HOXC10, TRIM16, TRIM22, INHBB, CCND1, DLL1, LYVE1, PYDC1, FUT9, EPSTI1, APLNR, FBXO6, GRM2, DDX60L, PDE10A, SAMHD1, FOXC1, ENPP2, MN1, HOXD10, OAS3, NOSTRIN, OAS1, HELZ2, PCSK6, GGT5, NPY5R, PRDM8, JAM2, ADCYAP1R1, RAMP1, NR4A1, FAS, IFIT5, CRYAB, NLRC5, MRC1, CDH18, PRRT2, CX3CR1, ZNF331, HOXD9, HTR7, FGF13, MX1, IFI6, EGR1, BHMT, NRL, LAMA4, ISG15, TMOD2, KLF2, HOXD13, CXCL14, HERC6, ADAMTS1, HERC5, ONECUT1, KCTD8, PROX1, IRF7, APOLD1, EOLA1, LRFN2, IFIT1, GBP5, MAP3K6, FCGR2B, NPTX2, TM4SF18, FCN3, SYT4, RGMB, SERHL2, THBD, FOXF1, SLC32A1, NR4A3, GAS2L3, MAF, NR4A2, CORO2B, IFIT2, TOX2, SERINC2, ST6GALNAC1, HOXA11, FGF12, MTCL1, HOXD8, SLC4A4, TMTC1, PLA2G2A, IFIT3, LPL, HES1, ARHGEF26, STEAP2, MS4A4A, HSPB8, TIMP3, AGR2, TNFSF10, SOX11, DDX60, PTCHD1, RASGRP4, NPY, HPGD, CD300LG, HOXC9, MEOX2, FAM167B, CCSAP, IFITM1, CRHBP, HOXA13, MGLL, KLF4, IFI44, CORO6, STEAP1B, FABP4, RIGI, PARP9, PPP1R3D, FMN2, RCAN1, HOXD11, ARC, STAT1, NPY1R, XIRP2, LGR4, DTX3L, CAV1, AKAP6, HPSE, TMEM235, TFPI2, GAP43, CNTN3, TCIM, KCNMB1, ARX, IFI44L, SYNM, PAMR1, SP5, FAM184A, ROBO2, CH25H, GRIK2
Column: 41587_2024_2360_MOESM9_ESM.xlsx-ART_190_DOWN_2fold-GENE

Genes (37): HOXA13, HOXC10, UNC93B1, HOXA11, NLRC5, HOXD13, IFITM1, HERC5, STAT1, DTX3L, IFI44L, MEOX2, CAV1, FCN3, OAS2, HOXD9, HOXC9, PARP9, IFIT1, OAS3, HOXD8, IRF7, IFIT3, IFI6, DDX60L, SAMHD1, CH25H, DDX60, RIGI, IFIT2, OAS1, ISG15, IFIT5, TRIM22, HOXD10, MX1, HOXD11
Column: 41587_2024_2360_MOESM9_ESM.xlsx-GO_terms-Unnamed_2; 41587_2024_2360_MOESM9_ESM.xlsx-GO_terms-Unnamed_4

Paper: PMC12339382 (part 2 of 4)
